Paper: PMC10769024
Source: Rummagene, which extracts columns of genes from supplementary tables. Genes are given as human symbols even where the study used another organism, and not in the table's order.

Column: pone.0280101.s005.docx-2-Gene
Caption: and 0.1% Triton X-100 in PBS. Sections were incubated with primary antibody (listed in **S1 Methods**)  (DOCX)  Click here for additional data file
Genes (11): ACAN, CAT, COL1A1, COL2A1, IL6, MKX, MMP13, NOX4, SOD1, SOD2, TNFRSF1A
